Paper: PMC9493117
Source: Rummagene, which extracts columns of genes from supplementary tables. Genes are given as human symbols even where the study used another organism, and not in the table's order.

Column: fgene-13-989460.nxml--Description
Genes (11): CD3E, CD8B, CD8A, VSIG4, IRF5, HLA-DQB1, HLA-DRA, CD79A, MS4A4A, CD2, HLA-DPA1
